Paper: PMC12398541
Source: Rummagene, which extracts columns of genes from supplementary tables. Genes are given as human symbols even where the study used another organism, and not in the table's order.

Column: 41598_2025_Article_17606.nxml-Table_1-Gene
Genes (12): NDUFA1, RPL26, HINT1, MRPS28, TOMM7, S100A8, RPS7, TPT1, COXFA4, COX7C, NDUFA6, AKR1C3
